Source: Rummagene, which extracts columns of genes from supplementary tables. Genes are given as human symbols even where the study used another organism, and not in the table's order.

Genes (8): CCL5, IL4, IL10, CXCL10, CCL2, IL7, IL2, IL6
Column: v1.xml-Table_3-Unnamed_0

Paper: PMC5130607
